Gene lists read by software from the paper's tables and supplementary files (Rummagene). Names were converted to human gene symbols, whatever the organism studied; row order is not kept.

Genes (22): ABL2, ALPK3, AXL, BRD3, DDR1, DDR2, EPHA4, EPHA6, EPHB4, ERBB2, FGFR1, FGFR2, IGF1R, LMTK2, MAP2K3, NRBP2, PEAK1, PTK2, SMG1, TGM2, TNIK, WNK1
Column: MOL2-18-1437-s008.xlsx-RNA-Kinase

Genes (12): BRD3, CDK12, CDK6, EPHB3, EPHB4, ERBB2, MAP2K3, PTK2, SRC, TGM2, TNIK, WNK1
Column: MOL2-18-1437-s008.xlsx-Proteome-Kinase

Genes (6): CDK12, CDK6, MAP2K3, NRBP2, STK3, TGM2
Column: MOL2-18-1437-s008.xlsx-Activity-Kinase

Genes (34): AGR2, AGR3, AKR1C3, ALDH1A1, ALDH3A1, ALDH3A2, ANKRD45, ANXA3, APOBEC3B, BCAM, CD55, CRABP2, CTSE, EPS8L2, FXYD3, ISG15, ITGA2, ITGB4, LGALS3BP, LGALS4, LYZ, LZTS1, MAGEA4, MOV10, PFN2, PHGDH, PTK7, S100A6, SH3KBP1, SLC2A3, STARD10, TACSTD2, UBE2E2, VIL1
Column: MOL2-18-1437-s003.pdf-27-Unnamed_0

Genes (7): BMP2K, CDK7, CSNK2A1, NRBP1, STK3, STK4, TGM2
Column: MOL2-18-1437-s003.pdf-85-CDK1

Paper: PMC11161736
